Paper: PMC13500269
Source: Rummagene, which extracts columns of genes from supplementary tables. Genes are given as human symbols even where the study used another organism, and not in the table's order.

Column: Supplementary_file_1.DOCX-6-No
Genes (6): C4A, C6, C2, C3, C5, C7
